Paper: PMC10831815 (part 3 of 3)
Source: Rummagene, which extracts columns of genes from supplementary tables. Genes are given as human symbols even where the study used another organism, and not in the table's order.

Column: mmc4.csv--GeneName; mmc4.csv--Gene_symbol
Genes (304): ABCB1, ABCC6, ABO, ACADS, ACP5, ACR, ADAM12, ADAM8, ADAMTS1, ADAMTS13, ADAMTS9, AGK, AKR1B1, ALDOA, ALOX5AP, ANGPT1, ANTXR1, ANXA2, ANXA3, APOE, ARC, ATG7, ATP7B, ATP8B1, AXIN2, BID, BMP4, BOC, BTC, C2, C3, C6, C7, CA3, CACNA1C, CAMP, CAP2, CARD10, CARD9, CCL13, CCL17, CCL18, CCL19, CCL2, CCL21, CCL3, CCL4, CCL5, CCL7, CCL8, CCR5, CD14, CD163, CD2, CD33, CD37, CD48, CD63, CD68, CD7, CD72, CD74, CD83, CD86, CDH11, CDH2, CDKN2A, CEACAM3, CEBPB, CEL, CELSR3, CFP, CKS2, CLIC1, CMA1, COL11A1, COL15A1, COL4A1, COL4A2, COX7B, CPE, CRIM1, CRTAC1, CRY1, CSTB, CTLA4, CTSB, CTSG, CTSZ, CXCL10, CXCL16, CXCR4, CYBA, CYGB, CYP27A1, CYP2A6, CYP2D6, CYP2E1, CYP2S1, DDR2, DDT, DLG5, DMD, DMPK, DNAH11, DNAJC6, DNMT3B, DOK1, DUOX2, EBP, EDN1, EGF, EGFR, ENPEP, ENPP1, EPHA4, ERG, F12, FABP3, FABP5, FAH, FAM13A, FCGR2A, FGF2, FGF9, FOXC2, FOXF1, FPR1, FTH1, GABBR1, GAL, GAPDH, GCKR, GDF15, GHR, GLA, GLI2, GM2A, GPNMB, GPR17, GPT, GPX1, GPX3, GPX4, GSTP1, GZMA, HAMP, HAS2, HAS3, HIF1A, HLA-A, HLA-DMA, HLA-DOA, HLA-DPA1, HLA-DQB1, HLA-DRB1, HLA-G, HLF, HMGA1, HOXA2, HPX, HRC, ICOS, IFI30, IGF1R, IGF2, IL18, IL1RN, IL33, ITGA11, ITGB2, ITIH4, ITLN1, JAG1, KCNQ1, KDM6A, KDR, KL, KLF15, KLK1, KRT14, L3MBTL1, LAMA3, LCK, LGALS1, LGALS3, LGALS9, LIFR, LITAF, LMO7, LRP4, LRP5, LRP6, LTA, LZTS1, MAP1B, MAP2, MARCO, MASP2, MCC, MGMT, MMP1, MMP13, MMP3, MMP9, MRC1, MUC5B, MUC6, NEB, NEDD4, NEU4, NMB, NOS3, NOTCH1, NOTCH4, NPB, NPC2, NRXN3, NTRK3, NTSR1, OAS1, OPCML, PAPPA, PAX8, PDCD1, PDE5A, PDGFRB, PGD, PKD1, PKD2, PLA2G2A, PLN, PLOD2, POSTN, PRELID1, PSMB10, PSMB9, PTAFR, PTCH1, PTPRF, RBM42, RECK, RPS9, S100A11, S100A4, S100A6, S100A8, S100A9, SATB2, SDS, SEMA6D, SERPINA1, SERPINE1, SETBP1, SFRP1, SGIP1, SGK2, SLC16A3, SLC29A3, SLC9A3, SMAD1, SOD2, SORBS2, SOX6, SOX9, SPARCL1, SPI1, SPINK1, SPP1, SPR, SPRED2, SSTR1, SYK, TAF1, TALDO1, TBX2, TFEB, TFF3, THBS1, TIGIT, TIMP1, TKT, TLL1, TMSB4X, TNFRSF11B, TNFSF4, TPO, TRPC1, TRPC6, TSPAN13, TSPO, TST, TUB, TXN, VEGFA, VIP, VSIG4, WNT10A, WNT5A, XRCC3, YAP1, ZEB1, ZNF454, ZNF622
